Source: Rummagene, which extracts columns of genes from supplementary tables. Genes are given as human symbols even where the study used another organism, and not in the table's order.

Genes (10): ENO1, TALDO1, ALDOC, GAPDH, PDIA6, FH, APEX1, ENO2, ALDOA, EEF1A1
Column: pharmaceuticals-14-01060.nxml--Proteins_Identified_from_around_the_55_kDa_Band_First_Arrow_in

Paper: PMC8541406
